Paper: PMC13653648
Gene lists read by software from the paper's tables and supplementary files (Rummagene). Names were converted to human gene symbols, whatever the organism studied; row order is not kept.

Column: JEV2-15-e70386-s010.docx-1-Name
Genes (10): ABCA1, ACAN, CD63, CD81, CD9, CDKN2A, GAPDH, MMP13, RNF128, TSG101
